Paper: PMC6599020
Source: Rummagene, which extracts columns of genes from supplementary tables. Genes are given as human symbols even where the study used another organism, and not in the table's order.

Column: 41467_2019_10743_MOESM4_ESM.xlsx-MAGeCK_Top200_depleted-MAGeCK_Top_200_by_rank
Caption: While TNBC tumors express EGFR, the clinical efficacy of anti-EGFR therapy in TNBC is low**1**  Supplementary Data 1
Genes (199): BDKRB2, AOC2, PDE8B, PAPOLA, VARS2, SPTLC1, GIT1, SAT1, TGIF1, GLUL, GALNS, FCGR3A, SMARCD1, HRG, ABCB4, CD58, GUCY1B1, MAOB, KCNJ9, AVPR2, EBP, MAFB, UAP1, SHOC2, YAP1, C5, EDN3, TXN2, KCNQ5, IFNE, AKAP8, INSIG2, BMP8A, MAG, PSMD8, FCER1G, LALBA, FSCN1, POU2AF1, DIO2, GAD2, DNAJC5, IMPDH1, FSHB, ADH7, BMP5, MIB2, TLX3, NGB, FRS2, OSBP, REM2, BMP6, ZNF395, ME3, LPIN3, CCKAR, MASP2, RAB11A, ALAD, GAMT, SLCO1A2, CCN1, SORBS1, MYBPC3, CLDN22, ALDH1B1, CYP39A1, PTPN1, VIM, IL23R, HP1BP3, DEFA1, PPCDC, PIGH, EIF2S1, IRF6, ATP1B2, LCAT, DMD, CYP3A5, ABCB10, ALDH3A2, MPI, GLP2R, SPCS1, ADCYAP1R1, BLNK, LDLR, NME2, FLT1, C4B, WASL, RGS4, MT2A, ATP6V1C1, CD22, IHH, DEDD, ACIN1, GNAI3, PIK3C3, CASP8, APPL2, CHRD, ATP6V1G2, SLC6A2, CD2BP2, PLA2G10, DGKG, SLC25A11, CYB5R3, MSI1, AKR1B1, SLC12A1, SERPINC1, IFNA2, HOXC13, TBL1XR1, SNAP25, HDC, BCHE, CDKL1, IFI35, HLA-B, VAX2, CHRNG, OLA1, CASP1, INSR, INPP5A, ABCA2, THRA, GRIN2D, ATF2, CCL3, PDHB, EGF, LEP, TAF1L, GGA3, CASP12, BIN1, RPIA, CNP, SARM1, PRMT5, SLC22A12, BCR, EDA, IRF5, ALDH7A1, HSD17B3, TDG, MDH1, GMDS, AP3M1, CYTH1, STAT2, FN3K, OAS1, AKT1S1, APBA2, PSAT1, NFE2L2, PTX3, GALNT13, SLC18A3, BAD, ARSB, KCNH2, KDELR2, LRPPRC, NT5E, F2RL3, HLA-DOA, GSTM4, CSF1R, RAB7A, ATP6V1B2, IL11RA, TCIRG1, FUT9, SYN3, LIG4, CALML3, GDF9, FGFR2, GBGT1, HEY1, DOK1, FPGT, TPMT, VWF, ATP6V1G3, MME, PAFAH1B2, CELA3A, CAPN11

Column: 41467_2019_10743_MOESM4_ESM.xlsx-cBio_TCGA_Breast-Gene_Symbol
Caption: While TNBC tumors express EGFR, the clinical efficacy of anti-EGFR therapy in TNBC is low**1**  Supplementary Data 1
Genes (198): FPGT, CCKAR, LDLR, SERPINC1, SPTLC1, BDKRB2, PPCDC, BMP5, FUT9, HOXC13, ATP6V1G3, SPCS1, SLCO1A2, SORBS1, VAX2, MIB2, PTPN1, AVPR2, LPIN3, APPL2, CYP39A1, GDF9, MME, DIO2, CYTH1, PSAT1, CD2BP2, FSHB, LIG4, AKT1S1, AKR1B1, CCN1, SLC22A12, GRIN2D, CYP3A5, PLA2G10, GBGT1, VIM, OSBP, SARM1, STAT2, EIF2S1, OLA1, ACIN1, INSIG2, GALNT13, DEDD, HP1BP3, LCAT, GSTM4, ABCB4, HEY1, IL23R, CNP, ATF2, PDE8B, CD22, KCNH2, FCGR3A, HLA-DOA, KCNJ9, ME3, FN3K, ALDH3A2, IL11RA, OAS1, MDH1, ADH7, PTX3, AOC2, CD58, ABCA2, CSF1R, AKAP8, TGIF1, ATP6V1G2, C5, RGS4, LALBA, FSCN1, FCER1G, F2RL3, TDG, GALNS, TXN2, RPIA, CAPN11, AP3M1, IFNE, CALML3, GNAI3, GAD2, GLP2R, REM2, C4B, LEP, NT5E, CHRNG, TBL1XR1, RAB7A, SMARCD1, ATP6V1B2, FLT1, MASP2, TLX3, IFI35, POU2AF1, NFE2L2, ATP1B2, INPP5A, BLNK, PSMD8, CASP1, CASP8, EGF, INSR, HLA-B, CHRD, GLUL, IHH, EDN3, ADCYAP1R1, GUCY1B1, THRA, WASL, MT2A, KDELR2, MPI, BIN1, SLC18A3, TPMT, DOK1, HDC, CLDN22, SLC6A2, PDHB, HSD17B3, ALDH7A1, SNAP25, CDKL1, BMP6, ALDH1B1, PAFAH1B2, DNAJC5, PIGH, ABCB10, CCL3, PIK3C3, SHOC2, PRMT5, MAG, APBA2, FRS2, CELA3A, CASP12, VARS2, MAOB, MSI1, KCNQ5, PAPOLA, GGA3, HRG, IMPDH1, TAF1L, DEFA1, ALAD, BMP8A, GAMT, CYB5R3, ZNF395, LRPPRC, SYN3, FGFR2, VWF, BAD, MYBPC3, SLC12A1, TCIRG1, SAT1, BCHE, NGB, IRF5, EBP, IFNA2, SLC25A11, RAB11A, ARSB, UAP1, DMD, MAFB, NME2, EDA, DGKG, GIT1, YAP1, BCR, IRF6, GMDS
